Paper: PMC9252528
Gene lists read by software from the paper's tables and supplementary files (Rummagene). Names were converted to human gene symbols, whatever the organism studied; row order is not kept.

Column: Table4.XLSX-Sheet1-pyroptosis_gene1
Caption: Click here for additional data file
Genes (46): GSDMD, CHMP4C, IRF2, IRF1, NOD1, TNF, NLRP3, NLRP1, CASP8, CASP4, CHMP4B, HMGB1, PYCARD, TP63, GPX4, GSDMB, NLRP2, CYCS, IL6, CASP9, CASP3, NLRP7, NLRP6, NLRC4, ELANE, GSDMC, CASP1, AIM2, CASP6, TP53, CHMP7, CHMP2A, PRKACA, GZMB, BAK1, CASP5, IL18, IL1A, CHMP6, NOD2, IL1B, TIRAP, CHMP2B, BAX, SCAF11, PLCG1

Column: Table4.XLSX-Sheet1-pyroptosis_gene2
Caption: Click here for additional data file
Genes (47): IL6, CHMP4C, GZMB, NLRP7, TNF, CYCS, CASP4, IL18, AIM2, IL1B, IRF2, GSDMC, PLCG1, NLRC4, GSDMD, NLRP2, CASP8, IRF1, CHMP6, PRKACA, TIRAP, IL1A, CASP9, NLRP1, BAX, NLRP6, SCAF11, CHMP2A, NOD2, TP63, HMGB1, GZMA, PYCARD, CASP3, GSDMB, NOD1, BAK1, ELANE, CASP1, CHMP2B, CASP5, CHMP4B, CHMP7, GPX4, TP53, CASP6, NLRP3
